Paper: PMC11889200
Gene lists read by software from the paper's tables and supplementary files (Rummagene). Names were converted to human gene symbols, whatever the organism studied; row order is not kept.

Column: 41598_2025_91475_MOESM5_ESM.xlsx-TableS1-TableS1_Cell_annotation_marker_genes
Genes (7): CD34 CDH5 ENG F8 KDR STAB1 VWF

Column: 41598_2025_91475_MOESM5_ESM.xlsx-TableS1-Unnamed_3
Genes (9): CD2 CD3D CD3E CD7 CLNK GZMK IL7R KLRD1 XCL2

Column: 41598_2025_91475_MOESM5_ESM.xlsx-TableS1-Unnamed_6
Genes (5): ACTA2 COL1A1 COL1A2 TAGLN TPM2

Column: 41598_2025_91475_MOESM5_ESM.xlsx-TableS2-Unnamed_5
Genes (208): AAAS ACADL ACKR5 ACTG1 ADAM9 AGPS AGR2 AKR1B15 AKR1D1 ALAS1 AMD1 ANGPT2 ANXA2 APOA2 ARG2 ARPC1B ATIC AXIN1 B3GAT3 B4GALNT1 B4GALT2 B4GALT3 BHMT BIRC3 BIRC5 BLNK BMF BMI1 BRMS1 BUB1B C7 CAD CANT1 CD1D CDC45 CDKN2A CENPE CENPF CEP55 CFHR1 CFHR3 CFHR4 CHST4 CIT CLEC1B CLP1 COLEC10 COX7B2 CSNK1E CSPG5 CTSC CTSE CXCL6 CYP2C9 CYP3A5 DBF4 DCN DGUOK DLAT DLST DNASE1L3 DPM1 DTYMK DYNLT1 E2F1 EHD1 EIF2S1 ELOVL3 ENTPD2 EPO EZH2 FABP5 FABP6 FCGRT FDPS FEZ2 FLVCR1 FTL G6PD GAPDH GLP2R GLS GOT2 GPX4 GRB2 GSK3B GTF2B GTF2H1 HAVCR1 HDAC1 HLA-A HMGCS2 HMMR HMOX1 HSPA8 ID1 IDH1 IDH3B IDH3G IL15RA IL27 IL2RG IL33 IL33R INMT ITGA5 ITM2A KEAP1 KIF18B KITLG LCAT LDHA LGALS3 LIPT1 LPCAT1 LTB MAPK3 MCM5 MCM7 ME1 METTL3 MINK1 MOGAT2 MYC NCBP2 NCOA6 NDRG1 NDUFA6 NEB NF2 NOD2 NPC1 NQO1 NRAS OGDHL OTUB1 PDHA1 PGF POLA1 POLE4 POLR2D POLR2E POMGNT1 PON1 PPARG PPM1G PRDX1 PRIM1 PRKAA2 PRKCD PSMD1 PTK2 PTPN7 PTRH2 RAC1 RAP2A RHEB RPL8 RRM2 RTN3 S100A10 S100A9 SACK1D SCARB1 SCN4A SERPINA12 SERPINE1 SGCB SHC1 SIRT6 SKP2 SLC16A3 SLC1A5 SLC2A2 SLC38A1 SLC5A11 SNX5 SOCS2 SPNS1 SPP1 SPP2 SQSTM1 SRM SRXN1 SSR2 STC2 STMN1 TAF6 TBC1D10C TFDP1 TMCC1 TMEM45A TMSB10 TNFRSF18 TNFRSF4 TRAF3 TXNRD1 UBE2S UCK2 UPB1 VDAC2 VEGFA VPS26A VPS35 WAC YTHDF1 YTHDF2 ZC3H13

Column: 41598_2025_91475_MOESM5_ESM.xlsx-TableS4-TableS4_The_weights_of_the_model_genes; 41598_2025_91475_MOESM5_ESM.xlsx-TableS5-TableS5_Primers_for_qRT-PCR_of_model_genes
Genes (11): CDC34 DYNLL1 HMMR KHDRBS3 MED8 NDC80 NLN NOP16 RAB3B SLC35G2 YIPF1
